Paper: PMC7237216 (part 1 of 2)
Gene lists read by software from the paper's tables and supplementary files (Rummagene). Names were converted to human gene symbols, whatever the organism studied; row order is not kept.

Column: elife-54279-supp6.csv--Unnamed_0
Caption: progenitor populations identified that PAX6 was one of the most differentially expressed gene present (**Supplementary file 6**)  Markers expressed in the restricted RPC cluster
Genes (508): SOX9, RBP5, RXRG, CLVS2, CDK1, B3GLCT, MDGA1, MTCL2, CRYBA4, TCF7, HMGB2, TUBB2A, SERF2, SOS2, HYOU1, CKS2, MTFR2, PTMS, CDKN2C, NRN1L, NEUROG2, CCNI, HES4, LOXL1, PAPPA, HP1BP3, CDKN1A, PRDX1, LGR5, TJP1, SIX6, ID1, PDE7A, FOXP1, TFAP2D, ST6GAL2, MKI67, PROX1, OTX2, COL2A1, CHGB, NEUROD4, NMT2, CDC42BPB, KMT5A, LRRFIP1, GPX4, UNC119, KNSTRN, JUND, USP1, CXXC5, GAS2L3, POU3F4, AMER1, NDUFA11, HJURP, LMNB2, TTK, EPB41L4B, CEP70, NID1, FAM53B, RACK1, DIAPH2, MICOS13, TRHDE, KAT7, MTCL3, CSE1L, MSI1, RBP4, GNG2, MAGI1, NEO1, PLCH2, KIF2C, CENPM, VANGL2, G2E3, ANKRD6, SPC25, EEF1D, HYLS1, SLC1A4, SKA2, MMD2, LBH, GNG5, CCNF, B4GALT6, NHS, FGF19, HES5, DDIT3, PLPPR3, RAD21, TRUB1, BUB1, CLSTN2, CEP55, NDUFA10, CDC20, SELENOW, TLNRD1, CKS1B, LBR, RGS3, FIGN, DIO3, MDM2, FAM110A, SMC4, NOVA1, ZNF608, PRDM8, ARHGAP11A, ZFHX4, FOXN3, KIF14, CDCA2, PDIA4, KIAA1549, FBXO5, MAP1A, MYO6, KLF9, KIF23, PMVK, HTRA1, MRPL57, NME2, ZSWIM5, FRMD4A, DSN1, ARL6IP1, CCSAP, NRG3, CCDC15, PTTG1, CKMT1A, ABCG1, ANLN, CCDC85C, KIF25, RALGAPA2, KCNH2, NES, CCND2, TNRC18, ADGRL2, CHRDL1, CSRNP1, TFDP2, KIRREL3, HMCES, SERTAD4, TRIM59, MIMS2, NEK2, AURKA, PDE9A, HDGF, NOTCH1, PNRC2, SELENOS, ADISSP, LHX9, SIX3, FAM222A, KBTBD11, ACKR3, SAPCD2, RTKN2, INCENP, BIRC5, BCL7A, CCNG1, JPT1, CCNB2, ARL5B, LPIN1, VSX2, SYNE1, SGO1, STXBP5, NHSL1, ANKRD39, KATNA1, DHRS3, CHEK1, KLHL4, GAS6, DARS1, MDK, AHCYL1, YBX3, HMGB3, CDCA7L, SHANK3, SACK1D, KIF1A, INSM2, HNRNPA0, TERF1, GLDC, FAM43A, AMER2, TGFB2, ARHGAP32, PODXL, TMEM161A, DLL1, TUBB4B, H2AZ2, KIF15, TBX2, MAP2, KLF10, DEK, FEZF2, CRABP1, MBNL2, PRC1, KIF20B, CDCA3, PCDH17, AGRN, PRSS56, ITM2B, RPL8, RAX2, PITPNC1, SLIT1, STMN1, LRFN3, TRPC1, RGCC, PKM, GMEB2, ZEB1, TACC3, BAHCC1, CRIP2, PLK4, TOX2, ST3GAL1, PPP3CA, KIF20A, NDUFB10, COX8A, ZNF488, CDK6, ALAS1, MRPL51, BAZ1B, HUNK, CLIC4, NEK6, PRELID1, BTBD17, FGF12, CALM2, NDUFA5, RFC1, NDC80, PCMT1, APP, NCAPH, CHAC1, BTG2, GTSE1, FTH1, GTF2IRD1, TUBB2B, HMGN4, ARNT2, RPLP0, AEN, ATP5MC2, GPM6A, CPE, CENPW, BTG1, C1orf53, CTNNAL1, ADCYAP1, NRARP, GREB1L, PHGDH, LRRC75A, ZNF516, NAV2, PENK, AAGAB, SMC2, BCL2, CAMKK2, SLC4A7, ENO2, TNFSF10, H2AZ1, TMSB15B, MAP1B, B3GAT2, PANK3, KNL1, NIN, PCNT, TAGLN3, DTX4, CIT, NCAPD3, RACGAP1, RAB6A, TACC2, PCBP3, MTDH, NFASC, SPOCK1, MRAS, TMEM132E, TRNAU1AP, ATP1B3, PDZD11, ASPM, MAD2L1, DRG2, CENPF, YWHAG, KALRN, HYCC1, HK1, MAP4K3, TALDO1, NPY, WDR75, CDKN2A, DLGAP5, AGO4, VIM, TPI1, CADM2, BORA, TUBB, KCNT2, LRRN2, POU3F2, SPAG5, ACTR6, NPDC1, STAT5B, CREB3L1, NCAPD2, INPP4A, SPDL1, CELSR2, SLC4A4, HSPA12A, FABP6, TCF12, NUSAP1, MPZL1, ECT2, IMMP1L, PAX6, ATF4, FAM53A, CBX1, MLLT11, TLE3, ROBO2, NHLH1, KDM2B, COL18A1, ALDOC, GPM6B, ESPL1, DLX1, XBP1, GKAP1, USH2A, KIF18A, TIPE1, RUMY1, ANTXR2, DDIT4, GDF15, SAP130, HMMR, MEX3B, NDUFA13, ARHGAP19, CDON, SKP1, BRD7, PTP4A1, NDUFAF8, PLK1, HRAS, KIFC1, TMEFF1, NKAIN4, CCNB3, NET1, SRRM4, CHCHD2, SULF2, TNFRSF14, ROBO1, MAP1S, RPL14, P4HB, SPOCK3, OLIG2, BASP1, DCBLD2, EPHA3, NEUROG1, CKAP2L, ZNF804A, TRAIP, DENND5B, SLC12A9, PRKCI, HSPB9, ELAVL4, ANTXRL, UBE2C, NASP, TK2, HMGB1, COPG1, WTIP, COX17, BHLHE22, EZR, ONECUT2, MRPL44, SLC12A2, RBFOX2, SAYSD1, ID4, OLFM1, TPX2, FBXW7, SACS, SLC38A1, KLHL35, PPP1R1A, KIF11, CCND1, CHN2, BUB1B, TBL1XR1, SUV39H1, CELSR1, SAMD4A, UHRF1, TOP2A, RFX5, KPNA2, LHFPL4, AGFG1, NUP50, CFAP210, PPP2R5A, KCTD20, CENPA, TYRO3, H2AX, PBK, SAP30, NECAB3, STMN2, PSMC6, CKAP2, CBX3, HLF, RAB43, MXD3, IGF2BP3, AKAP19, PLCG1, CDKN1C, STK32C, DAAM1, PRDM1, OSBPL9, REPS2, DCK, NDRG1, H4C9, INSM1, PXYLP1, NUP42, CKAP5, TICRR, PLXNA1, STC2, NUCKS1, KIF4A, PCDH10, VSX1, TUBA3E, GPSM2, LIMCH1, RAPGEF2

Column: elife-54279-supp3.xlsx-Sheet2-Mito
Caption: out. Genes used for the mitochondrial, ribosomal and cell cycle regressions are shown in **Supplementary file 3**  List of genes regressed in the single cell analysis
Genes (16): MTERF3, MTFMT, MTHFD2, MTHFD1L, MTG2, MTO1, MTFR1, MTCH2, MTFR2, MTIF3, MTG1, MTRF1L, MTCH1, MTRF1, MTIF2, MTPAP

Column: elife-54279-supp3.xlsx-Sheet2-Ribo
Caption: out. Genes used for the mitochondrial, ribosomal and cell cycle regressions are shown in **Supplementary file 3**  List of genes regressed in the single cell analysis
Genes (20): RPL14, RPL31, RPL3, RPL18A, RPS12, RPS16, RPS6KA2, RPS6KC1, RPL7, RPL21, RPS3, RPS6KA3, RPL8, RPL24, RPS19BP1, RPS27A, RPS11, RPS20, RPL15, RPL30

Column: elife-54279-supp3.xlsx-Sheet2-Unnamed_6
Caption: out. Genes used for the mitochondrial, ribosomal and cell cycle regressions are shown in **Supplementary file 3**  List of genes regressed in the single cell analysis
Genes (20): RPL9, RPS3A, RPL34, RPS6KB2, RPS27L, RPS6KA6, RPL39, RPS13, RPL22L1, RPS6KL1, RPS24, RPS29, RPS8, RPS6KA5, RPL27A, RPL7L1, RPS17, RPL35A, RPL37A, RPL5

Column: elife-54279-supp3.xlsx-Sheet2-Unnamed_8
Caption: out. Genes used for the mitochondrial, ribosomal and cell cycle regressions are shown in **Supplementary file 3**  List of genes regressed in the single cell analysis
Genes (19): RPL12, RPL38, RPL22, RPS25, RPL3L, RPS2, RPL35, RPL23A, RPL11, RPS14, RPL6, RPL26L1, RPL7A, RPL32, RPS27, RPS5, RPS15A, RPS6KB1, RPS21

Column: elife-54279-supp3.xlsx-Sheet2-Unnamed_10
Caption: out. Genes used for the mitochondrial, ribosomal and cell cycle regressions are shown in **Supplementary file 3**  List of genes regressed in the single cell analysis
Genes (20): RPS10, RPL10A, RPL4, RPS26, RPL36, RPL13, RPL29, RPL37, RPS28, RPS23, RPL23, RPS19, RPL17, RPS4X, RPS15, RPS6, RPL36A, RPS7, RPL19, RPL27

Column: elife-54279-supp3.xlsx-Sheet2-Cell_cycle
Caption: out. Genes used for the mitochondrial, ribosomal and cell cycle regressions are shown in **Supplementary file 3**  List of genes regressed in the single cell analysis
Genes (20): TYMS, MCM5, RFC2, MCM6, UNG, MCM2, GINS2, PCNA, RAD51AP1, CDCA7, FEN1, UHRF1, MCM4, CENPU, DTL, HELLS, RPA2, RRM1, PRIM1, NASP

Column: elife-54279-supp3.xlsx-Sheet2-Unnamed_15
Caption: out. Genes used for the mitochondrial, ribosomal and cell cycle regressions are shown in **Supplementary file 3**  List of genes regressed in the single cell analysis
Genes (20): CASP8AP2, CDC6, ATAD2, USP1, RRM2, CDC45, SLBP, EXO1, POLD3, BLM, TIPIN, RAD51, UBR7, POLA1, MSH2, CCNE2, GMNN, DSCC1, WDR76, CLSPN

Column: elife-54279-supp3.xlsx-Sheet2-Unnamed_17
Caption: out. Genes used for the mitochondrial, ribosomal and cell cycle regressions are shown in **Supplementary file 3**  List of genes regressed in the single cell analysis
Genes (20): BIRC5, NUSAP1, CHAF1B, BRIP1, CKS2, TACC3, NDC80, TOP2A, CENPF, UBE2C, E2F8, TPX2, TMPO, MKI67, HMGB2, CKS1B, NUF2, PIMREG, SMC4, CDK1

Column: elife-54279-supp3.xlsx-Sheet2-Unnamed_19
Caption: out. Genes used for the mitochondrial, ribosomal and cell cycle regressions are shown in **Supplementary file 3**  List of genes regressed in the single cell analysis
Genes (20): CDC20, TTK, KIF2C, CKAP2, ANP32E, CDCA2, GTSE1, NCAPD2, CDCA3, KIF11, CCNB2, TUBB4B, ECT2, JPT1, HJURP, DLGAP5, BUB1, CKAP2L, RANGAP1, KIF20B

Column: elife-54279-supp3.xlsx-Sheet2-Unnamed_21
Caption: out. Genes used for the mitochondrial, ribosomal and cell cycle regressions are shown in **Supplementary file 3**  List of genes regressed in the single cell analysis
Genes (14): KIF23, CBX5, AURKA, NEK2, CENPA, CENPE, HMMR, CTCF, GAS2L3, LBR, G2E3, ANLN, CKAP5, PSRC1

Column: elife-54279-supp4.csv--gene
Caption: between the three classes is difficult to make (Figure 4E, Figure 5—figure supplement 2, **Supplementary file 4**)  Markers used for the assignment of the clusters in the CTRL dataset
Genes (1834): LSM14B, SULF2, HES4, LASP1, DEK, TTYH2, TBL1XR1, DSCAM, GTSE1, UXT, SLC45A3, CAMK2N1, ENY2, DISP3, NEK2, RND3, AGRN, CHRDL1, TFDP1, NET1, SH2D3C, STMN2, CBX3, BTBD17, YARS1, CENPH, FEZ1, STMN4, RPL7L1, ABL1, HSPA5, SFXN3, SBK1, CACNG2, MTSS1, TMEM35B, NBEA, EPHA3, KLHL9, SDK1, MSI2, NEUROG2, KIF21A, BUB1, PDZD11, NPDC1, PLK3, NKAIN4, PLK4, NOP16, SLIRP, SCG5, DOT1L, SEPTIN3, GLO1, PAG1, SPC24, MFAP3, RPA3, KIF18A, TIMM10, GSE1, YWHAZ, HSPB9, MYO6, ABI2, PHACTR3, B4GALT6, SSNA1, SOX13, ECT2, CRMP1, MTCL3, DNAJA4, PPIA, KAZN, SYT7, BCR, IFT25, TMED10, FAM120A, GSTO1, DAAM1, AGO1, NTNG2, TOX, COL5A1, PLK1, SYNE2, ARPC1A, EIF3G, KIF11, RAPGEF5, YWHAB, YBX1, HDAC2, FKBP1C, MAPK10, XPO1, NTRK3, MARCKS, SYT4, GRIA2, GNAI1, CTBP1, NFE2L1, RTN1, PCNT, RAB11B, KLHL4, NUSAP1, H2AZ2, MED24, CCND1, BBS12, PNRC1, ABCG1, NIP7, SIX3, PHF14, CHN1, BUB3, UST, RAMAC, USP10, HMGCS1, ARFGEF1, COBLL1, NDUFA5, NHLH1, TMEM184B, HNRNPA2B1, OPCML, AKAP6, KCNAB2, UFM1, MAPK12, HMGB2, NAP1L1, VANGL2, ROCK1, APLP2, RPL9, FAM171A2, RUSC2, IGSF9B, GNG2, CGNL1, GABARAPL2, PDE6G, PCDH9, TOP2A, PIGBOS1, CELSR2, FGF19, TUBB4B, CFL2, NEDD8, RRM1, DAB1, MRPS12, CYP51A1, EIF3M, NTM, TSPAN3, TFAP2C, FASN, SACK1D, E2F8, CRYBA4, LAPTM4B, MTHFD2, LSM6, NUCKS1, APP, LMNB2, LBR, FOXN3, NUDT16L1, TMEM121, PSD, DLGAP3, GRIPAP1, TERF1, TRIM8, HTRA1, OLFM1, TP53BP2, DPYSL3, TUB, ONECUT3, TXN, SKIDA1, SMTN, TMOD2, ADCYAP1, PDE3A, CDKN1A, ARHGAP19, SYNPR, VDAC3, UCHL1, PRR7, CSRNP1, PTBP3, MAFB, GREB1L, SSBP4, REEP4, LINGO1, CNR1, TMEM161A, HECA, ABRACL, OSBPL9, DYNLL1, NSMCE3, G3BP2, RTF1, ZIC2, ATP11C, ITGB1, ADAMTS3, INSIG1, MAPT, NECAB3, ATP6V0E2, PLEKHA2, PDE6D, AP3D1, DNAJB2, PLEKHB1, NDUFA11, ASF1A, PAK3, SINHCAF, MAD2L1, CDKN1C, EGFLAM, SSR2, NCKAP5, IMMP1L, SOX3, PAICS, HAUS2, FOS, PCDH10, MKI67, KIAA1143, CASP3, DHRS11, RAB6A, POU2F1, SPATS2L, KMT5A, CLSTN1, RUNX1T1, PBK, DNER, CCDC88C, EIF5, FBXL16, EDIL3, PTMA, PTGES3, BOLA3, NCAPD3, EPN2, NDFIP1, SMAP1, GLRX5, STXBP1, ATP2A2, SMO, COMMD4, YWHAG, OTUB1, DTX4, MRPL30, MYL4, TMEM200C, MARCHF3, NDRG4, KALRN, FGF13, TIMM23B, HMX1, MYT1L, MTX2, TP53I11, ACTB, INA, SPDL1, PTN, FRMD1, TPM3, TIMCC, LARP1, FAM89A, H3-5, MYL6, FAM163A, SMAD7, PSMA5, UBE2E1, S100A10, KCTD2, KIAA0513, DUSP8, AAGAB, LGR4, NELL2, TTC28, NSD2, ST18, C3orf70, HSPA12A, RPL7, ANLN, METTL9, CKMT1A, RFXAP, HP1BP3, PFDN4, ZNRF2, JARID2, PITPNC1, NFIC, HNRNPA3, AUTS2, NDUFB7, THYN1, CEP85L, ADAMTS18, EPB41L4A, ASPM, RABGAP1, SIX6, FOXD1, DYNC1I1, SLC2A1, FYN, TCF7, CTIF, HIP1, TMEM63C, PSMC1, COX5A, GALNT17, VAPB, ETV5, THRB, CADM1, PFN2, PELI2, GLRX3, NDUFB8, FGFBP3, CRABP1, CA10, MPZL1, FBXO5, TFAP2A, RPL29, CCSAP, RAB1B, CADM2, EVL, WASF3, NEFM, BRINP1, ALDOC, CBY1, CLMP, CCT7, MRPL35, ZNF385C, NR2E1, IMPA2, ZNF648, ATP5IF1, MAPRE1, PSMA7, CDK5R1, TAF10, NOL7, SELENOK, PGM2L1, UBE2S, SLC25A22, SP8, GAP43, THAP7, AFDN, DENND5B, FAF1, TMSB15B, SREBF2, APOA1, ARHGAP5, ACBD7, NDUFA12, TEAD1, POLR1D, BCAR1, AURKA, TRIP12, ATP8A2, GSK3B, KARS1, RAD23A, ARF6, CALM1, SLC4A4, HMGCR, TFAP2B, MRPS2, EPB41, GNAI2, CELSR1, ESPL1, CRNKL1, ITM2C, PPP3CA, UBE2C, CLTB, TUBB, CCDC15, COX8A, SCCPDH, AFAP1, MEX3A, MARK1, CHD7, CPE, ARPC2, SPC25, SELENOH, CCT5, CDC20, PALM, EBF2, TMEM260, PDXP, GPX4, ZBED1, IGDCC4, BHLHE22, CENPS, LDHB, RPL11, PPM1A, MFAP3L, H3-3B, CDCA2, RPS21, NCAPH, ANXA2, MRAS, GLT8D1, NUFIP2, NRIP1, THSD7A, ONECUT2, C14orf132, EIF2D, SKA2, ATAD2, NOP2, PLEKHJ1, LRRC4C, ACVR2B, TOMM6, NRBP1, WEE1, RAC3, STMN3, PHLDA2, TKT, TIMMDC1, PCDHGC3, MYBL1, NEXMIF, RORA, SACS, AMFR, TSPAN13, TRPC1, NMRK2, TMSB4Y, R3HDM1, NHS, BAZ1B, SCN8A, ARL1, NUP42, TRUB1, NEUROG1, ACAP3, PDE4D, UTP11, GADD45B, SNX6, SFMBT2, NRG3, CKAP5, BUB1B, URM1, SRRM4, RHOF, NDRG1, ALDH1L2, MBP, NDUFB4, RBM5, STUB1, KIF4A, ANKLE1, NOTCH1, SELENOI, PSMD3, CD164, TRAPPC10, PTPA, CORO2B, SLC43A3, DBF4, CHD5, ACTG1, AMER2, FEN1, PRKAR2A, RPL34, TPD52L2, NAV2, NEUROD1, BPNT2, SEPTIN6, MRPL57, PBDC1, CASK, RPL22L1, MRPS14, MARCHF4, NUCLEOLIN, DCK, TMEM9B, DSN1, PSMA6, ATP5MF, STOX2, NFIL3, SLIT1, RBPMS, SREBF1, MTDH, IDI1, ZNF326, PRDM1, IER5L, TOM1L2, OAZ1, SPOCK2, NUF2, DCTN2, ANKRD6, ANP32A, IGF2BP2, CKAP4, RGCC, ALS2CL, HSP90AA1, OGFR, MED28, ARHGAP11A, CCNG1, SLC35E3, THOC3, EIF4EBP2, NME2, FZD5, CSNK1E, NASP, CDC42, RAB3IP, PRDX3, OSBPL2, ID2, CASZ1, FAIM2, HEYL, DYNLL2, PYGL, NIN, MRPS23, STK32C, EPHB1, SIRT6, COG6, SEMA6A, UBALD1, INCENP, LAMTOR2, WDR47, AP2B1, UBA2, KIF18B, ARPC4-TTLL3, LGR5, KRAS, MGAT4A, PXYLP1, CNPY3, CABP1, MRPS6, AMER1, DCBLD2, BEAN1, PAK2, TTYH3, NAV1, C22orf39, NT5DC2, CDK6, SEMA4B, ETFA, UHRF1, DBN1, BRCA1, LSS, HSPA9, SSB, MAB21L1, CDH12, CLSTN3, SELENOS, B4GALT2, SRA1, TTC8, ZNF593, RPS27, IP6K1, POLR2L, NR2E3, CBX5, RC3H2, SPAG5, FAM171B, EPB41L2, ARL6IP5, NACAD, S100A13, ANTXRL, RPN1, PALD1, RBP5, ASTN2, IGF1R, UBL3, TCP1, RTN4, DLL4, GNG13, TMOD3, TLE3, NSG1, RAD21, ESRRG, PPIG, CDV3, CTNNAL1, DLGAP5, FIGNL2, ADAM23, FAM53A, ZC3H12C, CHN2, ARMC6, SV2B, ZDHHC7, ATF4, ABAT, MAP4K3, FAM43A, BAZ2A, CHCHD10, DPYSL4, KIF14, RFC1, KIF20B, PTF1A, AHCY, SOX9, EIF4EBP1, MRPS24, IMPG2, DCTN1, GALNT7, GATD1, SEPTIN9, ARID1B, SLC8A1, CTBP2, PSPH, SMC2, GLUL, SNRPE, NECTIN1, TM9SF2, DDIT3, DDX17, RBM15B, YAF2, FAM117B, POU3F2, PTTG1, CDCA7L, FIBCD1, GPR85, RPL35A, TJP1, SYT1, SH3KBP1, TAGLN3, ZNF644, TMEM165, PARP1, NREP, NR6A1, NDUFS4, TMEM135, WSB2, PARD3B, FXYD6, RAX2, RBP4, ERH, NUCB2, WTIP, CENPW, MXD3, KCTD20, SPCS1, SLC35A1, SRP14, ELMO1, FAM76B, FEZF2, TOX2, RAB3C, MXRA7, RSBN1L, CTNNA1, SH3BP5, B3GAT2, EIF3F, GDI2, TPD52L1, DTNBP1, MYT1, TMSB4X, CHCHD3, TMEFF1, TNIP1, GAPDH, GZMM, IER3IP1, HSP90AB1, AZIN1, BAHCC1, ZNF804B, NR2F1, VASH1, HMGN5, PCBP2, SHB, EHBP1, SMTNL1, WBP1, CEP55, EML5, PPP1R1A, FBN1, PPM1E, ATRN, SH3BGRL, HSPA8, SAT1, LDHA, KLHL36, UNC119, ZCRB1, C1GALT1, CRABP2, PSIP1, IGSF9, OAT, EBF3, COX6A1, EIF2S2, NEO1, TMED7, FOXN4, BTBD8, BARHL2, CUX2, ACYP2, IGFBP5, IMPDH2, AKIRIN2, DIP2B, CKS1B, PSMF1, SNCB, ASCL1, RUFY3, QPRT, COMMD7, RNF44, RFX7, SNAP29, RIMS1, KLHL33, ATP5PO, MPC2, PPIB, ZNF804A, ZFHX4, TSC22D1, SMARCA5, SMARCA4, RPRD1A, SMC4, CCT4, SLC20A1, JAKMIP1, CDK2AP2, DBNDD1, MAB21L2, SDK2, FRMD4A, ANAPC10, AK2, CASKIN1, PTMS, DNAJC15, NCOR1, PDAP1, ACTR3, ST13, DHRS3, PPP2R5A, CD63, INPP5K, SP4, TNFRSF21, IDH2, EIF3H, ATP5MG, UBB, LAMTOR5, PSMC5, HIF1A, CFAP210, HK1, RBM24, IRF2BP2, GMPPB, TET2, HECW2, FOXO6, CIAO2B, ATP6V1D, TRIO, RAPGEF6, MEGF10, UCHL3, TMPO, CLGN, ARHGEF12, SLC12A2, SEC61G, YTHDF2, MRPS26, C1QTNF4, RALB, PSMD12, CACNG5, VASH2, CSE1L, PPL, KBTBD11, ANKRD13B, FBRSL1, SHD, TIMM10B, SGO1, ITFG1, RABL6, RBX1, SEPTIN11, HMGB1, RBMX2, PHLDB2, ZBTB47, ZMYND8, GOT1, VPS26C, KIFAP3, MRPL51, PAQR9, TFAP2D, RAPGEF3, MRPL23, RHOA, CCDC85C, PIP4K2B, HYCC1, GPRC5B, KDM5B, TMEM35A, QSOX2, PIM3, TUBB2A, ADH5, FBXW7, CBFA2T3, DNLZ, NKAIN1, MPC1, PLK2, ULK1, ID1, GPX3, PRDM13, ATRNL1, NTMT1, KIF2C, RFC4, HDGF, COA7, OPTC, ARL4C, VAT1, KIRREL3, RRP15, ADD1, NDUFAF8, PFDN1, MANF, LNPK, NCAM1, PRC1, BAMBI, ZBTB18, NCAPH2, EPHA4, AGO4, KMT2C, TNFRSF14, DUSP23, VIM, BRSK2, DIXDC1, CA2, ENOX1, JUP, TTC32, DST, DIS3L2, UBE2H, TTC9, SEMA5B, BBIP1, SPTBN1, TRARG1, ZNHIT3, ADGRL2, SMAD5, ADD2, NDUFB9, ARL4A, HES5, NOL9, ALAS1, DNAJC9, DYNLT1, SLC32A1, KCNN1, LPIN1, ANKRD12, VSX1, IGDCC3, DNMT3A, SMUG1, E2F2, CELF4, LBH, RCOR3, RPS25, YPEL1, GPATCH11, EBF1, CMIP, CNTN1, SMARCC1, SLCO5A1, DLX1, RGS12, FSTL1, CDH2, RAB11FIP4, LSAMP, KIAA0930, OGFOD1, ZNRF1, CCT6A, NAV3, LIMCH1, FAM20B, EXOSC2, TTC1, KNSTRN, PTPRM, MYL12A, B3GLCT, SNRPA1, CLASP1, RBPMS2, ELAVL4, SRSF5, UBE2E2, OXT, FAM53B, KLC1, ADAM9, CXXC5, HYLS1, ENO2, UBE2V1, CXCR4, ZFAND3, PLPP3, CENPT, MLF2, NRN1, RPRML, LCOR, RSF1, DDX5, PDE7A, REXO2, HES6, SDHAF2, GRIN2A, S100A11, MIS18BP1, PRDX1, VSTM2B, CSDE1, RP1, NCAPG, TIA1, FTH1, CENPE, HEXIM1, CALM2, TUBA1C, RBM38, PPP1CC, ITGB8, PDCD5, TANC2, PCOLCE2, KCTD15, DIO2, PHLPP1, CNTN2, MAP6, PCBP3, CHGB, FERMT2, EIF3J, GDPD5, MINDY3, LNX1, PSMB2, KIF1A, CENPC, POP5, PPP1R13B, ATP5F1C, SAMD11, XBP1, P4HB, CHD4, SETBP1, HMGN4, BCL11A, PDCD4, BCL2, CLIC4, MED13L, UQCC3, PCDH17, ZMAT5, CETN1, APC, MTCL1, MARCKSL1, ZNF532, NDEL1, CKAP2L, MAST2, LRCH2, FOXO3, NLK, BAZ1A, STC2, MMD, PRELID1, GABARAPL1, PPP2R5D, OSBPL5, SEPTIN7, MED9, BID, RAI2, MAP2, DCLK2, RAB8B, CYCS, ENC1, DYRK2, RGS3, SOD1, ATP6V0C, USP51, FSTL5, CEBPG, OAZ2, GALNT1, SLC38A1, PIK3R3, KLF7, AHCYL2, COL18A1, SLC16A1, TP53INP2, G3BP1, LFNG, TCF25, CHCHD2, CLMN, TYMS, YWHAH, ALYREF, MDH2, ATP5F1B, NUBPL, HNRNPA0, NUP50, YBX3, SHISA2, CLTA, OLIG2, EPHB2, CRIP2, MIMS2, KCTD3, FDPS, TYRO3, TWF1, RUMY1, CHRNB3, GNB4, RPS7, PLXNA2, PTPN13, NHSL1, GNG5, CCT2, NUDT8, DUSP14, BLOC1S1, HSPE1, MEX3B, CSDC2, CLVS2, LPIN2, CMPK1, CDCA3, RASSF1, NDUFA2, HS3ST2, SFRP1, CRELD1, MAPK1, PRPS1, ATP6V1G1, MAPK6, THOC7, KCNH2, SLC23A2, DNA2, IGSF3, PPP2R2B, LRFN3, RACGAP1, PIN4, NHERF1, FABP7, LRRC3C, H1-10, NRN1L, ATP1A1, PLCG1, BRD3, SPAST, MARCHF1, NSG2, KPNA2, TMEM255A, ODC1, NDUFB5, TMEM198, TRNAU1AP, VSX2, METRN, GRIA4, ZNF385A, TIMM17A, SELENOW, KIFC1, AKAP12, HNRNPD, NFIB, NDUFA1, IRX6, LHX1, GPX1, POU4F3, PNOC, TRHDE, BCL2L1, RBM39, CHMP4B, QKI, LHFPL6, RBFOX2, SLC12A9, HMCES, LYSMD2, PAX6, HES1, MDK, PTPRO, UBL5, SNCG, SAP130, NUDT1, DBNDD2, FABP5, SUMO1, RAP1GAP2, ZEB2, ZFHX3, COQ8A, DLL1, KCNT2, ZC3H15, CYFIP1, TGIF2, TPST1, PODXL, TFAP2E, RRM2, MGARP, GAS1, TSG101, NDUFB10, PHF21B, SAMD12, KCNH6, SAMD10, GNA12, AKAP9, MYC, CORO1C, IFT20, GPC2, TACC2, MRPL54, USP1, TUBB2B, TUBB3, H2AX, DOK4, ENO1, DTYMK, FAM204A, NEUROD4, CBX1, NDUFAF4, TXNDC17, TAC3, BRD2, STXBP4, ATP11A, SCRN1, UBE2T, TMTC2, ST3GAL1, MSI1, CCNF, MKNK2, NEK6, NDUFC2, NDST1, ASNS, SCG3, MAP1B, ATAD5, RASGEF1B, PHF6, CENPX, CDC42BPA, ATP1B3, LRRN2, NIPA1, CDC42BPB, TACC3, BCL7A, FAM133B, FOXP1, HRAS, BASP1, NDUFA10, COMMD1, EPB41L3, INPP4A, SPEG, MYCL, DYNC1H1, SPATS2, PTPRG, EIF4E2, CACNA1E, CYP1B1, HMMR, ILF2, KIF23, LTO1, EEF1D, MTPN, XPR1, MEA1, CENPA, RALGDS, SUSD6, KNL1, SAMD7, MSMO1, INKA2, JUND, NDUFV3, PPDPF, CAMK1D, GTF2IRD1, RNASEK, H2AZ1, NCOA1, PTGFRN, ARPC5, CDKN3, TMEM132E, SKI, RPIA, TRIM59, AP1S2, ROBO2, SGK1, RCC2, TMEM132A, SIVA1, DNAJC7, RPSA, DYNC1I2, CYTH3, STK38L, HYAL1, PPP6R3, VTN, CHST10, H4C4, SRGAP1, SNRPF, RTKN2, DARS1, HIC2, TLE5, MTFR2, MEIS2, KLF10, ADGRL3, DIO3, LINGO3, HGS, TUBA3E, GCSH, CADPS, LATS1, RMI2, BTG1, RPS28, NSD3, RELT, TRIM2, SRSF4, MRPL12, CHMP3, CELSR3, NRXN3, LUC7L, ATRX, ACKR3, PROX1, SUB1, RASSF2, CD276, PCBP4, ANP32E, LARP4B, HELLS, BTBD6, KIF21B, CDKN1B, SPIRE2, YWHAE, CTNNBIP1, PBLD, CEP70, PAPPA, DPYSL2, ZFP91, UBR7, IPO7, ELOVL5, TCF3, SSX2IP, ASXL3, INSM1, SOX11, SYNJ2BP, TCF7L2, ELOVL6, MACF1, MLLT11, ZDHHC20, METTL6, TNIK, PKM, RAX, PDRG1, EBNA1BP2, MLLT1, CHGA, GADD45A, ENOPH1, GRB10, SHC2, COXFA4, ARL6IP1, SORBS2, ARG2, MGAT3, KDELR2, ACOT7, SERINC1, FDFT1, SEPTIN5, SPTBN2, PLXNA1, BIRC5, DIAPH3, PTPN2, ATP8B3, COPS9, EIF3E, CD81, COL2A1, PHF20, SLK, RAB30, CEP170B, SLC25A14, TMEM200B, GPC1, LYRM4, EZH2, RASSF8, PLEKHG5, GRIK1, CDON, RHOB, NDC80, KIF25, DIAPH2, TFDP2, CELF6, RRP7A, NES, ZNF608, TSPAN5, MSANTD4, RPE, DACH1, GTF2A2, TTK, EEF1A2, MTCL2, EFNB1, KLHL35, GPR137C, GABRG2, PIK3IP1, NCAPD2, ELAVL2, TPCN1, MAPRE2, OST4, PHC2, KIF15, GPR27, MAF1, HIKESHI, ASH1L, INAFM2, SMAD1, NANOS1, ONECUT1, TSPAN7, ARL9, RCBTB1, WIPI1, ZNF516, PHGDH, SBF1, SLC1A3, KIDINS220, RER1, SFXN1, ATP6AP2, DKK3, PNRC2, HUNK, BRK1, IPMK, TRIM9, STAT5B, ECEL1, PCDH8, PCDH7, SMPD3, ELMOD2, PACS1, NUDT4, SLC4A7, SUMO3, SLC22A23, ARVCF, KIF20A, PHLDB1, SCHIP1, LMO4, TPMT, ADISSP, DLGAP4, NDUFS6, CCNB2, NUP160, AGFG1, EMILIN3, GKAP1, TXLNA, RTN4RL2, DUT, PSMD2, SNRK, ZNF423, DAD1, NOL4, GPM6B, CNPY2, GPSM2, RBPJ, SLC12A4, TNFSF10, SRXN1, GPM6A, HMGB3, NFASC, HSP90B1, HECTD4, RXRG, TOX3, CCDC177, HNRNPU, MAP1A, MAPK8IP1, CCSER1, PXMP4, PTPN9, BRD8, NETO2, NRP1, BARHL1, BSG, HMGN1, TPI1, TCF12, SHANK3, ATP2B1, MAPKAPK2, G2E3, OTX2, LRRC75B, KLC4, MAP1S, NDUFS3, RASGEF1C, DBI, SYT11, CKB, REEP5, APBB1, SHF, ISL2, SFPQ, SAPCD2, CKLF, TALDO1, HMGN3, HNRNPDL, NDC1, CKS2, PRNP, OAF, TP53INP1, MAP1LC3A, FMC1, GRIA3, SPTAN1, MBNL3, FAT1, SPOCK1, ARNT2, FGF12, SEZ6L, DLX2, KIAA0408, ANK2, PHLDA1, LIMS2, ZBTB20, CIT, CDK11A, BTG2, CLN6, SALL1, IGF2BP3, SHH, OPN1LW, STMN1, TULP4, NCAN, MMP15, ACAT2, RERE, TUBGCP5, SP3, SUV39H1, GNGT2, TPD52, RBM18, TENM1, PABIR2, NDUFA13, HDGFL3, LZTS1, MTFP1, AMMECR1, SOX21, MRPS28, REEP1, ISL1, CKAP2, SRSF7, GMEB2, RTN2, COPS2, NDUFV2, C1QBP, DACT2, LDLRAD4, PSD3, MAP4K4, SH3BGRL3, RSL24D1, UBC, PMEPA1, ELAPOR2, RAN, MMD2, INSM2, TIPE1, RALGPS2, CSNK1G1, KIAA1549, MACROH2A2, CAPN10, TUBA1A, SAP30, C1orf53, CDK1, ELAVL1, RPS14, PLCH2, RAB39B, PSMD7, TPBGL, PNISR, NEFL, TICRR, ARL8A, ATP5MC3, DAB2IP, MID1IP1, SLC25A3, JAM3, NCS1, ABCG4, CRB1, MIF, SNTG1, CHEK1, MRPL55, ACTL6B, BZW2, ADD3, NRARP, USP3, DDIT4, EXOG, ARID4A, GRN, AGAP1, TNRC6C, RAB3A, KTN1, SSBP3, CCDC50, CRYM, TMEM163, ELOF1, NRXN1, NPTN, JPT1, CDKN2C, CENPF, FLNB, ID4, KCNH7, DDAH1, DNAJC2, MYO18A, IGSF21, CARMIL3, PBX1, CETN3, PRDM8, TNRC18, HSPD1, FADS2, STARD13, SMDT1, LIMD2, RTN4RL1, PSMG4, EZR, SMIM20, ITGA11, PLXNC1, FBXO39, FSCN2, MYCBP, USP5, MICOS10, PCMT1, SIPA1L2, SOX12, CCDC88A, NOVA1, CST3, REV1, IDH1, E2F1, ATP1B1, COX4I1, ACTR6, TBX2, MINDY4B, ARHGAP32, SYNGR1, LRP11, ATP6V0B, SMS, DCXR, CDC42EP4, JUN, TPX2, KAT7, CPLX2, HEY1, FAM110A, YPEL5, SAMD4A, GHITM, ZNF488, AKAP1, RWDD4, HERC1, AK1, NR2C2AP

Column: elife-54279-supp5.xlsx-multi_RPC-gene
Caption: the OTX2CRISPR and in terms of gene expression (Figure 5F, Figure 5—figure supplement 2, **Supplementary file 5**)  Markers used for the assignment of the clusters in the combined analysis of the CTRL and OTX2CRISPR datasets
Genes (314): LFNG, GDF3, PAG1, INSIG1, ALDH1A1, EFNB1, CBY1, COL5A1, CTNNAL1, CTNNA1, SYNPR, TNS1, CAB39L, SOX21, ANXA5, CTNNBIP1, ATP1B3, TMEM161A, HSPG2, HEYL, ITGB1, FADS2, UNC5B, TRAM2, TCF7L2, IDI1, RALY, ARHGAP18, ID1, IMP3, HRAS, AKAP12, EIF3E, SMAD5, FOS, RAX, GDF6, TSPAN6, TJP2, NEK7, CDH11, NR3C1, TACC1, ST13, MRPS12, FSTL1, PMP22, FAM120A, IMPA2, TNRC18, CRYAB, HMGN3, FOXI3, CA2, DUSP16, AVPI1, SFRP1, FLNB, FDFT1, SLC40A1, FABP7, IRX6, MTMR2, OAF, MRPS21, NEURL1B, MYL12A, ADAMTS18, DBNDD2, SOX13, GAS1, TYMS, KDR, MRPL24, BAIAP2L1, OSBPL2, QKI, LIMD1, LHFPL6, TGFBI, HSPE1, ZNF385C, VIM, ID3, FBN1, S1PR1, PON2, USP36, RBP5, SLC1A3, HAUS2, CD81, PA2G4, ITGB5, MRPS23, ARL4C, RPA3, SELENOH, SLC16A1, MDK, FGFR1, EPHA4, NDRG1, CKMT1A, MN1, WDR1, CYFIP1, SEMA5B, JCAD, TANC1, ARHGAP32, CRB2, MIF, CDCA7, ID4, FAM43A, RAN, NAP1L1, HES1, CDK1, MYL9, SYNM, ITGB8, DEK, PRSS56, GNG10, PAICS, DTX4, PDIA4, CHCHD2, CCND1, NES, ETV4, MPC1, LHX9, TOX2, NPM1, METRN, XXYLT1, YWHAH, SPON1, PALD1, SAMD4A, SFRP2, CENPS, PHLPP1, MCM2, STC2, CYP1B1, ACBD7, NOS1AP, DUT, MANF, SERP1, METTL27, RFC2, KIAA1671, JUND, TGIF1, FGFBP3, RPSA, RRM2, PODXL, C1orf226, JAM3, COL25A1, CELSR1, VAT1L, RPS2, FTH1, PLK3, GPM6B, TIMM13, HELLS, EEF1D, TMEM165, CGNL1, METRNL, LBR, RPL17, NR2F1, ADD3, ADGRL2, LLGL1, MYCBP, SLC22A23, ADI1, VSX2, POU3F2, PLEKHG1, JUN, PLPP3, LDHA, NMRK2, TGIF2, CARHSP1, PLEKHA2, ZNF536, COX8A, ST3GAL1, MCM5, NUDT1, DCPS, ATP2B1, EIF4EBP1, DNAJC9, UQCC5, PTN, EPAS1, DBI, MRPL35, SCRN1, TUBA3E, DBNDD1, VTN, IGFBP5, S100A11, DIPK1C, AHCYL2, EPB41L2, FERMT2, HES5, NAV2, S100A13, CRABP2, CHL1, SOX9, C1orf53, COL11A1, RFC5, SERPINH1, ID2, NECAB3, RHOB, GADD45B, SKP2, ATF3, ARID5B, SLC2A1, HEY1, SMO, MYL4, COL2A1, CDH3, VEPH1, NR2E1, ANKRD33, PHYKPL, LDHB, CHCHD3, SEM1, SUMO3, POLR2L, TSPAN3, GM2A, GPX1, SLC25A20, TMEM184B, CACNA2D2, REEP4, MRPS6, ALS2CL, ATP1A1, NOTCH1, ENO1, MINDY4B, TOMM6, ARVCF, S100A6, MAML2, GNG5, CHRDL1, FGFRL1, IGFBP4, FAM181B, HES6, NECTIN3, ELOVL6, RBL1, TYRO3, PRELID1, FILIP1, OPTC, STOX2, ETV5, STON2, NKAIN2, DKK3, GRB10, TIMP3, FZD5, CTDSPL, TIMCC, SLC25A5, PSMB4, FKBP9, NKAIN4, LIPG, S100A10, ACOT13, LGR5, CKB, EEF1B2, CRYM, POLR3E, NRARP, HMGN4, GJA1, PTPRZ1, EIF5A2, TMEM123, HMGCS1, ERMN, TUBA1C

Column: elife-54279-supp5.xlsx-restr_RPC-Unnamed_0; elife-54279-supp5.xlsx-restr_RPC-gene
Genes (407): PPP1R14C, PCDH10, HRAS, HMGN4, PDCD4, SACK1D, GKAP1, ARHGAP19, E2F1, RBM38, PCDH17, TMEM260, FAT1, NEUROD4, RAX2, CKAP2L, MXD3, ID4, PCNT, KIF23, THSD7A, PRDX1, RAPGEF3, KIF4A, IMPA2, CHCHD2, KNL1, CENPP, SSNA1, ARK2C, BUB3, NPY, FOXP2, CETN1, ANKRD6, RMI2, LRCH3, MACROH2A2, VPS26A, WEE1, EEF1D, GADD45A, CENPF, ACER3, VPS26C, BAMBI, ZC3H12C, RASSF1, ANAPC10, HMGN5, ESPL1, TNFSF10, HMGB3, MAP4K3, E2F2, SOD1, TP53BP2, SPC25, FBXO39, NEUROG1, GPX3, CLIC4, DIAPH3, AKAP12, INCENP, REEP4, INSM1, GCNA, LHX2, NCAPG, ST13, CARMIL3, HMCES, TOP2A, TUBA3E, CENPS, EZH2, PPP6R3, SPATS2L, LRRFIP1, TMED10, CHAC1, SGO1, NDE1, DDIT4, TRIM59, BIRC5, ENTPD6, SMC4, CKLF, DAB1, CASK, SNRPE, HEG1, NMRK2, PHGDH, NEK2, BBS12, ATP8A2, PIF1, DCK, SCCPDH, ANTXR2, ATAD5, CCNB2, ARL6IP1, H1-10, SEMA5B, CCSER1, NCAPD3, E2F8, CDH20, TFAP2D, NDUFC2, ADH5, GAS2L3, LHX9, MMEL1, MTFR2, TSPAN7, BORA, SYNJ2BP, ECT2, KPNA2, KNSTRN, CREB3L1, RAD21, NRARP, NET1, SMC2, SPDL1, H2AZ1, RAN, ADAMTS18, NSD2, FEN1, CLGN, USP1, CCNF, PAPPA, CNTN1, PASK, IPO7, TYMS, COBLL1, TTC32, NCAPH2, UHRF1, ATR, TMPO, ENTREP2, ZBTB42, UBE2C, GLT8D1, CENPA, HDGF, NAP1L1, SKA2, TGIF2, SYNE1, HMMR, PLK4, STK38L, RACGAP1, TICRR, FEZF2, AMMECR1, SNRPF, SDK1, HMGB1, PXDC1, HMGN1, DLL1, TFDP2, FOXP1, GTSE1, SPOCK1, KIF18A, ARHGAP11A, FOXN4, LYPD1, TERF1, TXLNA, ID1, RRM1, INPP4A, PENK, RFC1, PODXL, TRIM8, NHS, CFAP144, ENDOU, SELENOH, SPC24, CEP70, PDZD11, LBR, GPSM2, NDC80, PHLPP1, DEK, SKA3, TRIM32, SSX2IP, CLTA, CALCB, HES1, FSTL1, MYBL1, ERN2, DLGAP5, NUP160, H2AZ2, TPX2, ANKRD11, ZIC2, CD164, KCNT2, CKS1B, KIF20A, STOM, DLL4, EPHA4, NDUFA13, SNTA1, FBXO5, MIS18A, SLC35A1, DENND5B, G2E3, CFAP210, NUCKS1, DNA2, EZR, CCDC15, RALB, ATP1B3, OLIG2, NUSAP1, PRSS56, PHF6, LPIN1, TUBB4B, CDK6, PDE9A, HES5, THYN1, RIF1, HJURP, CENPM, ACYP2, CENPT, MIS18BP1, ANLN, PNRC2, FAM20B, BRCA1, CIB2, FMC1, CRABP2, TOMM6, HELLS, QSOX2, FBXW7, NID1, BUB1B, NASP, C1orf53, NCAPH, HNRNPA0, KMT5A, PPP1R1A, FANCL, TIPE1, UBE2S, GSTO1, DIO3, KIF11, NDUFV2, CALM2, CENPE, POU3F2, NUF2, KATNA1, ASPM, LZTFL1, SPAG5, CDCA3, CCSAP, MRPL51, CDK1, CBX5, AGFG1, SMAD5, KIF2C, CDC20, ARFGAP3, PLK1, PSIP1, KLHL4, LRP11, SPON1, TALDO1, P4HB, NDUFAF4, CIT, TACC3, HMGB2, NEUROG2, CEP55, CKS2, ASF1A, FOXN3, NDC1, LMNB2, B4GALT6, ADISSP, CDKN3, SLC4A7, HES4, HYLS1, ZEB1, TTK, SAP30, NOTCH1, NUP42, TAF10, KIF14, HMGN3, GALNT1, MRPL57, SRPK1, KAT7, BAZ1B, DUT, KIF20B, YWHAH, CTNNAL1, NECAB3, DSN1, CENPC, B3GLCT, LNX1, DNAJC9, RPS20, KIF18B, SUMO3, SMARCA5, GLDC, DARS1, SINHCAF, SIVA1, ZC3H15, BHLHE22, AURKA, PBK, FZD5, DNLZ, NUCB2, ASCL1, PCOLCE2, DNAJC2, CKAP2, PTMS, ACTR6, CKAP5, TMEM59L, TLNRD1, RUMY1, CDCA2, MYBL2, TRPC1, HES6, CDKN2C, RCOR3, MAD2L1, TCF3, RAX, MKI67, PTTG1, RPA3, STXBP5, RTKN2, RRM2, TJP1, GNG5, TLE3, PRC1, KIFC1, CENPW, H2AX, KIF15, RCBTB1, CENPH, ROCK1, FOXM1, TRAIP, ABCG1, VSX1, BTG1, BCL7A, TM9SF2, KIAA1549, NCAPD2, BUB1, SAMD13
